Paper: PMC13661277
Gene lists read by software from the paper's tables and supplementary files (Rummagene). Names were converted to human gene symbols, whatever the organism studied; row order is not kept.

Column: 43587_2026_1209_MOESM12_ESM.xlsx-ED_Fig_4b-symbol
Genes (15): CTSW, NKG7, GZMB, GZMK, TOX, TBX21, CCL5, EOMES, ZBTB7B, CD38, PRDM1, LAG3, RUNX3, GZMM, CTSD

Column: 43587_2026_1209_MOESM13_ESM.xlsx-ED_Fig_5a_2-symbol
Genes (11): COX6C, CYB5A, UCP2, UQCR10, COX6B1, PRELID1, GLRX, PDIA3, PTPN1, ASS1, SDHAF1
